Paper: PMC10804372
Source: Rummagene, which extracts columns of genes from supplementary tables. Genes are given as human symbols even where the study used another organism, and not in the table's order.

Column: cb3c00616_si_002.xlsx-compound_37_2h_1uM-Gene
Genes (60): ARF4, C1orf167, CBX6, CCNE2, CCNK, CD151, CD59, CD63, CD9, CDKL5, CHCHD2, CHTOP, COPRS, COX6B1, COX7A2, DCDC1, DDX56, DHX58, ECI1, EI24, FAM234A, FITM2, FYTTD1, H2AC14, H2AC6, HES1, HEY1, HMGN2, KCTD1, LIPA, LPCAT3, LPIN2, LSM1, MBTPS2, MEIS1, MGARP, MSMO1, MT-ND4, NSA2, NXT2, PPP1CB, PPP1R15B, PRNP, RER1, RPF1, RPS14, RPS29, SIAE, SLC44A2, SNAI2, SURF6, TMSB4X, TOB1, TOB2, TVP23C, WHAMM, ZBTB17, ZKSCAN2, ZNF385A, ZNF92

Column: cb3c00616_si_002.xlsx-compound_41_2h_1uM-Gene
Genes (91): AKR7A2, ALG10, ALKBH2, ARF4, ATP6AP1, B3GLCT, BTF3L4, C1orf167, CCNK, CD151, CD59, CD63, CD9, CDKL5, CENPW, CERS1, CHCHD1, CHCHD2, CNOT8, COA7, COPRS, COX6B1, COX7A2, CSNK2B, CTSV, DCDC1, DHX58, DNAJC5, DNPEP, DYNLL1, ECI1, EI24, EIF5A2, ELP5, ERGIC3, FAM219A, FAM234A, GGH, GNA15, GYG2, H2AC14, H2AC6, HMGN2, HNRNPA2B1, IFT25, KCTD1, KIAA0930, KIAA1549, LIPA, LIPT2, LPCAT3, LPIN2, LSM1, MEIS1, MGARP, MKRN1, MRPL24, MSMO1, MT-ND4, NCBP2AS2, NIPA2, NSMCE4A, NXT2, ORC4, OSTC, POP5, PPP1CB, PRNP, PRPF38A, RBX1, RER1, RPS29, SDHAF4, SEC11C, SERINC3, SIAE, SLC25A17, SLC44A2, SPCS1, STEAP2, SURF4, TECR, TMCC3, TMED5, TMEM41A, TMSB4X, TVP23C, UBE2R2, WHAMM, XPOT, ZBTB17
